Gene lists read by software from the paper's tables and supplementary files (Rummagene). Names were converted to human gene symbols, whatever the organism studied; row order is not kept.

Genes (163): AANAT ACE ACE2 ADRA1B ADRA1D ADRA2A ADRB1 ADRB2 ADRB3 AGRP ALDH16A1 ALDH18A1 ALDH1A1 ALDH1A2 ALDH1A3 ALDH1B1 ALDH1L1 ALDH1L2 ALDH2 ALDH3A1 ALDH3A2 ALDH3B1 ALDH3B2 ALDH4A1 ALDH5A1 ALDH6A1 ALDH7A1 ALDH8A1 ALDH9A1 APOE ARRB1 ARRB2 AVPR2 BDNF CCK CLOCK CNR1 COMT CREB1 CRH CRHR1 CRHR2 CYP2A13 DBH DDC DISC1 DRD1 DRD2 DRD3 DRD4 DRD5 ESR1 ESR2 GABBR1 GABBR2 GABRA1 GABRA2 GABRA3 GABRA4 GABRA5 GABRA6 GABRB1 GABRB2 GABRB3 GABRD GABRE GABRG1 GABRG2 GABRG3 GABRP GABRQ GABRR1 GABRR2 GABRR3 GRIA1 GRIA2 GRIA3 GRIA4 GRID1 GRID2 GRIK1 GRIK2 GRIK3 GRIK4 GRIK5 GRIN1 GRIN2A GRIN2B GRIN2C GRIN2D GRIN3A GRIN3B GRINA GRM1 GRM2 GRM3 GRM4 GRM5 GRM7 GRM8 HCRTR1 HCRTR2 HRH1 HRH2 HRH3 HRH4 HTR1A HTR1B HTR1D HTR1E HTR1F HTR2B HTR2C HTR3A HTR3B HTR3C HTR3E HTR4 HTR5A HTR6 HTR7 IL1RN IL2RA KCNN3 LEP LEPR LTA MAOA MAOB MC4R MCHR1 MCHR2 MTHFR MTNR1A MTNR1B NLGN1 NOTCH1 NOTCH4 NPAS2 NPY NR3C1 NRXN1 NTRK2 NTRK3 OPRD1 OPRK1 OPRM1 P2RX7 PAH PAWR PDYN PMCH PNMT POMC SLC18A1 SLC25A1 SLC6A2 SLC6A3 SLC6A4 SULT1A3 TH TPH1 TPH2
Column: pone.0022602.s004.xls-Table_S1-Gene_Name
Caption: 166 major genes (see a list of gene full name and Ensembl number in **table S1**)  List of the 166 genes' full name and Ensembl number. Empty box indicated that there is no ortholog found in that species.(XLS)  Click here for additional data file

Genes (162): AANAT ACE ACE2 ADRA1B ADRA1D ADRA2A ADRB1 ADRB2 ADRB3 AGRP ALDH16A1 ALDH18A1 ALDH1A1 ALDH1A2 ALDH1A3 ALDH1B1 ALDH1L1 ALDH1L2 ALDH2 ALDH3A1 ALDH3A2 ALDH3B1 ALDH3B2 ALDH4A1 ALDH5A1 ALDH6A1 ALDH7A1 ALDH8A1 ALDH9A1 APOE ARRB1 ARRB2 AVPR2 BDNF CCK CLOCK CNR1 COMT CREB1 CRH CRHR1 CRHR2 CYP2A13 DBH DDC DISC1 DRD1 DRD2 DRD3 DRD4 DRD5 ESR1 ESR2 GABBR1 GABBR2 GABRA1 GABRA2 GABRA3 GABRA4 GABRA5 GABRA6 GABRB1 GABRB2 GABRB3 GABRD GABRE GABRG1 GABRG2 GABRG3 GABRP GABRR1 GABRR2 GABRR3 GHRL GRIA1 GRIA2 GRIA3 GRIA4 GRID1 GRID2 GRIK1 GRIK2 GRIK3 GRIK4 GRIK5 GRIN1 GRIN2A GRIN2C GRIN2D GRIN3A GRIN3B GRINA GRM1 GRM2 GRM3 GRM4 GRM5 GRM7 GRM8 HCRTR1 HCRTR2 HRH1 HRH2 HRH3 HRH4 HTR1A HTR1B HTR1D HTR1E HTR1F HTR2B HTR2C HTR3A HTR3B HTR3C HTR3E HTR4 HTR5A HTR6 HTR7 IL1RN IL2RA KCNN3 LEP LEPR LTA MAOA MAOB MC4R MCHR1 MCHR2 MTHFR MTNR1A MTNR1B NLGN1 NOTCH1 NOTCH4 NPAS2 NPY NR3C1 NRXN1 NTRK2 NTRK3 OPRD1 OPRK1 OPRM1 P2RX7 PAH PAWR PDYN PMCH PNMT POLR2M POMC SLC18A1 SLC25A1 SLC6A2 SLC6A3 SLC6A4 TH TPH1 TPH2
Column: pone.0022602.s004.xls-Table_S1-Human

Paper: PMC3144909
